Paper: PMC9703448
Gene lists read by software from the paper's tables and supplementary files (Rummagene). Names were converted to human gene symbols, whatever the organism studied; row order is not kept.

Column: v1.xml-Table_2-Channel
Genes (23): CACNA1B, CACNA1D, CACNA1E, CACNA1F, CACNA1H, CACNA1I, GJD3, KCNB1, KCNH2, KCNN4, KCNQ1, KCNQ5, ORAI1, P2RX1, P2RX4, P2RX7, PANX1, PANX2, SCN5A, TRPM2, TRPM4, TRPM7, TRPV2
